Paper: PMC9339200
Source: Rummagene, which extracts columns of genes from supplementary tables. Genes are given as human symbols even where the study used another organism, and not in the table's order.

Column: 12885_2022_Article_9930.nxml--Marker_genes
Caption: cell markers of B Cell, T Cell, CD8 + T Cell, Monocyte, M1 Macrophage, M**2**  Relationship of KK-LC-1 with immune cell type markers by TIMER databaseCD19CD79ACD3DCD3ECD2CD8ACD8BCD45(PTPRC)CD86CD115(CSF1R)INOS (NOS2)IRF5COX2(PTGS2)CD163VSIG4MS4A4ACD68IL10CCL2CD66b (CEACAM8)CD15(FUT4)CCR7KIR2DL1KIR2DL3KIR2DL4KIR3DL1KIR3DL2KIR3DL3KIR2DS4BDCA-1 (CD1C)BDCA-3 (THBD)BDCA-4 (NRP1)CD11c (ITGAX)T-bet (TBX21)STAT4TNF-α (TNF)STAT1GATA3STAT5ASTAT6BCL6IL21STAT3IL17AFOXP3CD25(IL2RA)CCR8TGFβ (TGFB1)STAT5BPD-1 (PDCD1)CTLA4LAG3TIM-3 (HAVCR2)GZMB
Genes (38): BCL6 CCL2 CCR7 CCR8 CD163 CD19 CD2 CD3D CD3E CD68 CD79A CD86 CD8A CD8B CTLA4 FOXP3 GATA3 GZMB IL10 IL17A IL21 IRF5 KIR2DL1 KIR2DL3 KIR2DL4 KIR2DS4 KIR3DL1 KIR3DL2 KIR3DL3 LAG3 MS4A4A STAT1 STAT3 STAT4 STAT5A STAT5B STAT6 VSIG4
